Source: Rummagene, which extracts columns of genes from supplementary tables. Genes are given as human symbols even where the study used another organism, and not in the table's order.

Genes (7): CXCR1, CXCR5, CXCR4, ACKR3, CXCR6, CXCR2, CXCR3
Column: 10238_2025_Article_1662.nxml-Table_2-Chemokine-CXC_receptor

Genes (15): CXCL1, CXCL16, CXCL12, PPBP, CXCL6, CXCL2, CXCL5, CXCL10, CXCL9, CXCL13, CXCL8, CXCL14, PF4, CXCL11, CXCL3
Column: 10238_2025_Article_1662.nxml-Table_3-Chemokine

Paper: PMC12031896
